Paper: PMC8483327
Source: Rummagene, which extracts columns of genes from supplementary tables. Genes are given as human symbols even where the study used another organism, and not in the table's order.

Column: pcbi.1009382.s014.xlsx-Sheet1-Transcription_Factor
Caption: consortium and the bam files can be obtained from GEO (accession numbers detailed in **S5 Table**)  ENCODE ChIP-seq datasets GEO accession numbers.List of the ENCODE ChIP-seq datasets and their GEO accession numbers used in this study.(XLSX)  Click here for additional data file
Genes (10): CTCF, MYB, BCL11A, RAD21, IKZF1, TCF3, EBF1, PAX5, SPI1, SMC3
